Paper: PMC4759630
Gene lists read by software from the paper's tables and supplementary files (Rummagene). Names were converted to human gene symbols, whatever the organism studied; row order is not kept.

Column: ncomms10713.nxml--Gene
Caption: (Quanta Biosciences). Expression values were normalized to GAPDH mRNA. Primer sets are listed in **Table 3**  Primer sets for real-time PCR analysisGAPDHFXRSHPFGF19BSEPFGAFGBFGGF3F12F13b
Genes (10): GAPDH, FGG, F3, ABCB11, NR1H4, NR0B2, F12, FGB, FGA, FGF19
